Paper: PMC13672336
Gene lists read by software from the paper's tables and supplementary files (Rummagene). Names were converted to human gene symbols, whatever the organism studied; row order is not kept.

Column: 41467_2026_77009_MOESM3_ESM.xlsx-Supplementary_Data_2-Unnamed_5
Genes (51): ACO2 ADIPOR2 ALK ATXN1 BTN2A2 CASZ1 CCDC134 CEP112 COL13A1 DGKG DNAH2 ECSCR EDC3 ENG FAM78B FLI1 GRM1 HDAC4 IGSF22 KCNAB2 KIAA1549L LPCAT1 LPP MTA1 MYLK MYO16 MYT1L NCOR2 NMT1 NPR2 PCED1B PHACTR4 PLEKHG5 PTAFR PTPRN2 RERE SERGEF SIL1 SLC6A6 SMAD6 SUFU SYNPO2L TBX18 TNR TRPM1 TSPAN9 UBASH3B WDFY1 WWOX WWP2 ZNF507

Column: 41467_2026_77009_MOESM3_ESM.xlsx-Supplementary_Data_3-Unnamed_3
Genes (26): ACO2 ANKRD30BL BRF1 CDK13 CEP112 CFAP251 EHMT1 EMP1 ENG GRM1 IGSF22 ITPRID1 MYO16 MYT1L NMT1 NPR2 PTAFR PTPRE PTPRN2 SIL1 SMAD6 SUFU SUGCT TNR TRPM1 TTC17

Column: 41467_2026_77009_MOESM3_ESM.xlsx-Supplementary_Data_4-Unnamed_4
Genes (12): BAIAP2 CHCHD5 DAB2 DCST2 HHATL MAN1C1 NUMB SFSWAP SIDT1 TGOLN2 TRABD2B UBASH3B

Column: 41467_2026_77009_MOESM3_ESM.xlsx-Supplementary_Data_5-Unnamed_3
Genes (17): CCDC134 COL13A1 ECSCR ENG FAM78B GRM1 IGSF22 LPCAT1 MYO16 NCOR2 PTAFR RERE SMAD6 TNR UBASH3B WWOX WWP2

Column: 41467_2026_77009_MOESM3_ESM.xlsx-Supplementary_Data_6-Unnamed_4
Genes (50): AUTS2 BANP BCL11A BICDL1 CASZ1 CELA2B CEP112 CLPB CTNNA3 DNAH2 EBF1 ECSCR ENG EPB41 F11 FAM53B FLI1 FOXO3 GLI2 GPR68 GRM1 HOXC8 IL4I1 KIF1A KLHL6 LPCAT1 MPZL1 NCOR2 NPAS3 NPR2 PCED1B PLEKHG3 PSKH2 PTAFR SBK2 SERPINB6 SH3RF3 SMAD6 STIP1 SUFU TACC2 TNR TSPAN9 UBASH3B VAPB ZFHX3 ZHX3 ZNF217 ZNF507 ZP1

Column: 41467_2026_77009_MOESM3_ESM.xlsx-Supplementary_Data_13-Unnamed_2
Genes (7): COL13A1 FAM78B GRM1 LPCAT1 MYO16 RERE WWOX

Column: 41467_2026_77009_MOESM3_ESM.xlsx-Supplementary_Data_14-Unnamed_5
Genes (96): ABCA7 ACE ACMSD ADAM10 ADAMTS1 ADD1 ALG10 APOE AREL1 BIN1 BIN3 BST1 CAMK2D CASS4 CCDC62 CD2AP CHD9 CLCN3 CLU CR1 CRHR1 CTSB DDRGK1 DDX46 DGKQ DPM3 ECHDC3 ELOVL7 EP300 EPHA1 FAM47E FASN FBRSL1 FBXL19 FCGR2A FERMT2 FGF20 FYN GBA1 GPNMB GPR65 H2BC13 HLA-DRB1 INPP5D IQCK ITGA8 ITPKB KPNA3 LCORL MAP4K4 MCCC1 MED12L MED13 MIPOL1 MLX MS4A2 MTF2 NOD2 NUCKS1 NYAP1 PARP9 PGS1 PICALM PIGL PIK3CA PKP2 PPP6R2 PTK2B RIMS1 RIT2 RNF141 RPS12 SATB1 SCAF11 SEC23IP SH3GL2 SIPA1L2 SLC24A4 SLC2A13 SNCA SORL1 SPATA19 SPI1 STK39 SV2C SYBU TMEM175 TOX3 TREM2 UBAP2 USP8 VAMP4 VPS13C WDHD1 WWOX ZCWPW2
